Gene lists read by software from the paper's tables and supplementary files (Rummagene). Names were converted to human gene symbols, whatever the organism studied; row order is not kept.

Genes (257): MAN2B2, SNAP23, CRAT, MFHAS1, LMOD1, SFRP1, TMEM91, METTL25, TTF1, MTARC1, ODF2, HAL, NRN1L, FMNL1, CNTF, TTLL10, BLVRA, FANCB, HECTD2, SPATA2, CNTN1, P2RX3, FHL3, FCAMR, SLC47A2, HTR3A, VASN, MYZAP, MTBP, OPN4, SUSD3, STK36, GTPBP6, SSUH2, KIF11, HBE1, IL7R, CHRNE, TNFSF10, KRT8, ZNF479, SCARA3, UPB1, RHAG, ARSG, FOXQ1, HNRNPUL1, PLAT, LIPG, PARS2, HBQ1, NLRC3, GJA3, MOCS3, IGSF11, GPR37L1, TM4SF1, HPS4, NXPE3, IL13RA2, SLC5A4, GLCE, EFEMP2, ANXA2, SLC25A38, MAGT1, PRR16, SAMD9, SLC6A19, CARM1, CHRNA1, ZBTB48, ZBTB47, AQP8, CENPO, BORA, RNF34, MSX1, COL9A1, PAQR5, PHOX2B, PPP1R27, IDS, TPH2, RIBC2, NPY2R, CFD, UTS2, MYOM1, CSPP1, TMEM151A, CCNE1, GHDC, C12orf56, SEMA3F, PTGIR, CELA2B, EHD2, NIM1K, RUNX3, C1orf74, ARFGEF3, HSPA8, ANGPTL7, PYY, ZNF569, PROX2, SFMBT2, NME1, FOXI1, SLC35F3, CNTN4, BHLHE41, SSTR2, DAO, TSPAN9, SEPTIN14, RNPEP, INA, C11orf87, TIMM23, ATP1B2, TRARG1, CYREN, HERC4, NGEF, MNMIP1, MAPK12, RDH16, GPR157, SFRP5, FN1, TUBA1C, CARD6, EFHC1, CNTN6, PPFIBP2, SPICE1, TMPRSS2, FNDC4, FRMD5, FAM78B, DENND2D, LRRC71, SSTR5, TATDN3, SLC23A2, ECE1, KMT5A, NXPH1, ABI3BP, ZNF208, LZTS3, NTNG2, IGFBP2, SOX12, IRF1, GNG13, FYCO1, KIT, P2RX4, EFEMP1, CFI, CPAP, CLN5, SHISA4, CLDN7, FAR2, SLC5A1, SLC26A3, FAM167A, C1orf115, ENPEP, SH3D19, TTC38, ACSF2, MYO10, LRTM2, CAMKV, PRR15, HTR1D, P2RY1, NME5, FOXC1, AIFM3, EDRF1, LZTS2, SMC1A, ANKEF1, HTR6, PEX1, CCDC18, AOX1, DIPK1A, TRABD2B, HMGXB3, ADPRH, SST, ITPR3, CILP, NKX3-2, SCN8A, ELOVL1, EPX, GATA2, TGFBR2, NT5C1A, F7, TNNI1, POLK, CHRNA2, STC1, PRF1, BOD1L1, PDYN, NR0B1, LTBP3, SOCS4, UCP1, SPIB, SLC1A6, GPRC5C, HLA-B, RDH8, HAAO, P4HA1, SMIM22, IL18R1, PDE9A, CENPF, MS4A4A, CHRNA6, PLVAP, FLT1, EGLN3, DNAJC22, APOH, UGT1A6, ATXN3, NRM, AKR1C4, TIGAR, FBXO44, PTGFRN, LGALS9, STK38, RPRM, NRDE2, ADORA2A, RIPK2, NKX2-3, CBLN4, MYO1E, IFI27, FOXA1, GBGT1, DAW1
Column: LSA-2022-01456_Supplemental_Data_1.xlsx-DE_Genes-Human_gene_name

Paper: PMC9664244
